Source: Rummagene, which extracts columns of genes from supplementary tables. Genes are given as human symbols even where the study used another organism, and not in the table's order.

Genes (468): TFPI, NACC1, C2orf69, AP3D1, SHKBP1, CEL, ACTG2, MAPK10, PTER, STIMATE-MUSTN1, ZSWIM7, OR52H1, ANKRD53, SMIM7, PDK4, POU2AF1, OR51T1, RASEF, TRUB1, DVL1, PLPP4, PROKR1, PLEKHM3, TNFRSF17, CHRM3, H4C4, DNAH6, CASP8, ENTHD1, SHROOM2, OR4P4, LRRC70, ZCCHC9, CCDC90B, SVOP, GDPD5, SLC16A3, SIVA1, WIPI1, SYTL2, SMIM29, NOL4L, AAGAB, KRT37, PDE11A, FLYWCH2, ZNRF1, CYB5B, IGSF23, ZNF536, HDAC9, ACRV1, MECOM, CGGBP1, KRABD2, SPTA1, ZNF490, OSR2, PRPF6, BUD23, CXXC5, MOB4, SEMA6D, SEMA3A, TSPAN17, NCOA5, DCLRE1B, RAB7A, PMCH, CORO1A, GRHPR, BMERB1, ORMDL3, SCN3B, ALG12, JAM2, TNRC18, FGFR1OP2, ATF6B, PTPN22, CHRNE, DEFB4B, KBTBD7, ELP4, PRAM1, FOXB1, PABIR2, TREML4, TANGO6, GIN1, ZNF93, QSER1, CYYR1, KDM5D, NXNL1, CAMK1D, HNRNPA1, FASTKD3, GSG1, TAAR1, IGFL2, SUCLA2, DNTT, PLXNA4, LYZ, PCBP3, ERN1, AGTR1, KIAA0753, EFEMP1, PALM2AKAP2, TLR10, IL36RN, PPARD, PURB, PITPNM1, ABCA5, SNCAIP, SERINC1, DDX27, ZNF225, HSPA1B, PEAK1, HDAC1, DCHS1, KNCN, LMNTD1, CD200R1, VCAM1, SMPDL3A, CBY2, NAGLU, SH2D3A, NOD2, MIS18BP1, SHMT2, ACAP2, OR52B2, IGF2, HYAL2, RGPD1, CCKBR, FAM3B, NPR1, ARID4A, ME1, CLEC2D, PCDHB4, TRIM43, RTL10, CILP, AK1, FGL2, GSR, ZPBP2, BTNL8, TFF3, RNASE1, TRMT61A, UBALD2, RLN2, SIGLEC14, GPR62, SPON1, FAM24B, DENND2D, STIMATE, RNF220, BMP15, BBS10, CPNE8, CERS5, NDRG3, RBM12B, ADGRG1, SERPINE2, NEUROG2, PPDPFL, SLC50A1, KLF8, EEIG1, SLC25A18, CRAMP1, BRMS1, SPNS2, CCDC148, ZC2HC1B, C1orf94, CRYGN, PCNP, TM6SF2, CLU, RNF125, WBP1L, KRTAP10-5, PRXL2C, FUCA1, DTX3L, GRIN2B, TRPM5, ZRANB3, OR10G7, OR2AP1, CIBAR2, CREBZF, PTTG2, SPATC1L, DGKH, OR10V1, PLBD1, IFNL1, CDC27, SI, RNF133, TENT4A, GALNT1, CCM2, TJAP1, DHDH, HLA-DOB, HIVEP2, SPINK9, BLK, SEC24C, HNRNPDL, SLFN12, ABITRAM, C2orf72, CPA1, TMTC3, CLN8, PTGER3, PHC2, FFAR4, ZMAT5, CCDC150, MEF2D, ANKRD37, ADGRF5, ZP2, SLC4A8, ZNF625, FXR1, CD163, FBXW10, APOA4, SNX6, ABCD2, CISH, NAGPA, OR6C1, TSKS, OR2W1, LBX2, DOCK1, PBXIP1, XAGE2, LHCGR, IL12B, MYT1L, TMEM209, HAS2, MISP, NEURL1, FADS3, ZFP36, IQCF6, PBRM1, NR4A1, HOMER2, OR10J1, DDI2, KRT80, DCDC1, VPS45, ARHGAP19, EPHA8, LRRC46, RUFY2, MRPL17, LRRN4, C19orf38, TNFSF10, MAGEA1, USP17L2, KRTAP22-1, ENPP2, ADH6, PYDC1, KCNE5, MIS12, CMBL, MAP4K1, S100A8, WDR86, OR4N2, MACROD2, SOWAHC, MYADM, ADAMTSL1, DEFA5, TRIM3, SERPINB1, RAB1B, FGF8, ERVFRD-1, CFTR, KHSRP, CDKL2, POLR1E, TICRR, BOD1, STAU1, FAM228B, GCLC, MYL7, ANXA6, NRN1, GABRB1, C19orf67, GZMB, HSPE1-MOB4, RPL18A, MEDAG, MVP, BRINP3, LRRC8C, LCE3D, CA13, ANKRD29, CTH, SLC4A1AP, CFAP119, CSTA, MBOAT4, ACSM4, CCIN, PYY, FBXO40, OLIG3, GMPR2, FGF9, TSPAN15, STPG4, GPR37, SIRT5, IRGQ, PSG8, GABPB2, C10orf95, VTN, PUS7, CA3, SFT2D2, CNIH3, PAGE1, FOXJ1, CYB5R2, GPBP1, VN1R4, IL1R2, SPEF2, ZNF157, FLNC, PUSL1, DOCK3, TNNT3, FGA, MYBPH, P3H4, COG1, TRPM8, USE1, ADPRS, NKAIN3, ZSCAN1, SNW1, SPIDR, RXFP3, ASAP2, GCNA, FAM76A, MFSD6L, ASB1, TPSG1, ZBTB34, TOX, MAN1A1, CNPY3, ZBTB7C, FANCF, DISC1, RPS2, ITGB3, TMEM86B, AKAP5, SMAD9, SIRT2, PADI3, DBNDD1, LZTS1, DYNLT4, OR8H3, LAMP3, RIPPLY3, GREM2, MYNN, HOXC5, MBP, ATP9A, ZNF91, RSPH6A, TRAM1, MAP1LC3A, PKIA, STRA6, CCDC47, SPATA31C2, INTU, PWP1, MED24, UNCX, NUMBL, SKIC2, NOVA1, TMEM203, VPS26B, SEZ6, NUDT5, PRKACA, TIAM1, ASXL1, SGK1, RESF1, OR6C74, ST8SIA3, SAMHD1, C1orf115, RNF144A, AP1AR, NDUFB6, TIAM2, CYP2S1, OAF, SERPINA6, THAP1, POU4F3, RBBP4, TBC1D20, H4C15, CNNM1, ADGRL4, GGCX, EDEM3, DNAAF9, YIPF6, PAQR3, ZNF366, TTBK2, GSC, MT4, DGKD, ACSM2B, SLC12A4, H4C14, CFAP95, MYO7A, ZNF789
Column: NIHMS961948-supplement-5.xlsx-Venn_Diagram_Gene_List_txt-Unnamed_4
Caption: the common genes in the sequential (Rd5) versus consecutive (Prelim Rd5) screens (Figure 2A; **Table S4**)

Genes (184): LEMD2, SHISA2, TANK, OR2A5, VWA8, SUPT20H, STX1B, PSG11, MSX1, USP46, PLEKHB1, SFMBT1, UPK3BL1, C16orf86, LIG3, CDK20, ADCY1, ZNF8, ZNF334, GANAB, NOMO2, HERC6, NSUN3, TSFM, BLM, H4C8, CHD8, UPF3B, KHDRBS1, MSANTD4, ZNF417, GALNT17, PIWIL3, HSDL2, IQCB1, UQCR11, LHFPL1, GLIPR1, AFG2B, F7, KCNV1, GOLGB1, TMEM176A, TBC1D1, RECQL4, FST, GADD45A, SDCCAG8, OR4K13, PKD1L3, PRY, PSMG2, FCHSD2, GLRA3, ASPHD1, OR5AU1, FRMPD1, RBM44, KLC4, EP400, ZNF667, OSBPL10, HSPA1L, LY86, SNX21, COL27A1, HAPSTR1, NEUROD2, CCDC169, ASTE1, TAF1A, SIRT6, CLK3, KISS1, OPALIN, USP17L10, POLR1B, MAPK1IP1L, THEM4, VPS11, FHDC1, KLHL8, OR8D2, ATP6V1G1, COL15A1, BMX, ALDH8A1, MAPK1, PHLDA2, LRFN4, MACF1, TAS2R9, PAK4, CREB3L1, MIGA1, HNF1A, OCIAD2, EBF3, OR14C36, KCNB2, IGF2BP1, H4C1, DOK5, MND1, IQUB, FASTKD2, TRIM49, BTRC, ZNF445, ABCG1, SQOR, LGI3, POLD4, ONECUT2, BNC2, CCDC157, ATP7B, MAPK8, VMA22, APTX, PRY2, OR6M1, BORA, ALK, EIF2AK2, INSIG1, SLC1A7, FMNL3, ZFYVE27, CDHR2, CMC4, S100A10, G3BP2, PRKCZ, NOMO3, DNAH2, LLPH, ITGA11, BCL9L, ZG16B, WDR54, NOMO1, MATCAP1, TMPRSS11F, DOCK8, TRPV3, B4GALNT4, RIPOR3, TUBAL3, IGSF5, NAA35, FOXO3, USB1, ABL2, SMIM18, FER, AGFG2, MED12, KRAS, GTF2H2C_2, DEFB128, CAV1, PLPBP, PDGFC, SNCB, PGAM2, THYN1, MICOS13, CDKL1, JTB, C1QTNF9B, SACK1G, PLIN4, ZNF280B, ARMC2, DRC9, DNAJB7, RABGGTA, PPIC, LZIC, CHKA, DNAAF3, MED23, ATG101
Column: NIHMS961948-supplement-5.xlsx-Venn_Diagram_Gene_List_txt-Unnamed_5
Caption: the common genes in the sequential (Rd5) versus consecutive (Prelim Rd5) screens (Figure 2A; **Table S4**)

Genes (49): SNX8, ZNF491, TMPRSS3, H2BC26, PRELID3A, RPL24, OR10Q1, CBX1, ASB12, ETFDH, TNFRSF1B, ADAM29, SIRPG, CD164L2, HVCN1, TUB, GSTM2, IFT25, FHL2, PRR30, PLA2G3, DNAAF19, GOPC, KRTAP4-5, ARG2, POLR2F, BEND2, NOAZFP, MAGOHB, H2BC12, MROH7, C22orf42, THRSP, OCM, AFF2, HOXB6, ACAA1, HSPA4, CELA2A, TMEM202, LEMD3, KAT6A, CLN3, DEK, GOLM1, IQCE, TOR1B, IZUMO2, GMIP
Column: NIHMS961948-supplement-5.xlsx-Venn_Diagram_Gene_List_txt-Unnamed_6
Caption: the common genes in the sequential (Rd5) versus consecutive (Prelim Rd5) screens (Figure 2A; **Table S4**)

Genes (11): PIGN, TRIM23, ACADSB, SLC35A1, GDF11, C2CD4C, CIC, JAK2, PIAS3, GRAMD2A, IRX3
Column: nihms961948.nxml--Hits
Caption: candidates representing various biological processes for the generation of individual CRISPR KO cell lines (**Table 1**)  Enrichment of Selected Top Hits for ValidationSLC35A1GDF11IRX3C2CD4CTRIM23PIGNACADSBGRAMD2CICJAK2PIAS3

Paper: PMC5939577 (part 3 of 3)
